Paper: PMC11109612
Source: Rummagene, which extracts columns of genes from supplementary tables. Genes are given as human symbols even where the study used another organism, and not in the table's order.

Column: ADVS-11-2309290-s001.pdf-5-Unnamed_0
Genes (8): CNIH1, KCTD12, LUC7L2, PAPOLA, PDE4DIP, PDZRN3, PMEPA1, WIPF1
